Paper: PMC5484002
Gene lists read by software from the paper's tables and supplementary files (Rummagene). Names were converted to human gene symbols, whatever the organism studied; row order is not kept.

Column: v1.xml-Table_2-19S
Genes (5): PSMD3, PSMD7, PSMD1, PSMC3, USP14

Column: v1.xml-Table_2-20S
Genes (5): PSMB6, PSMB8, PSMB2, PSMB5, PSMB3
